Paper: PMC5751144
Gene lists read by software from the paper's tables and supplementary files (Rummagene). Names were converted to human gene symbols, whatever the organism studied; row order is not kept.

Column: ijms-18-02541.nxml--Name
Caption: 1 can be transiently altered via posttranslational modifications like phosphorylation, acetylation, ISGylation and ubiquitination (**Table 1**)  Factors involved in the regulation of BECLIN 1 by ubiquitin and the ubiquitin-like ISG15. The corresponding stimulating (+) or inhibiting (−) effect on autophagy is listed. Information that is not known or that has not directly been investigated is marked with a [?]. We refer to the text for more detailed information about the factors listed in this summary tableCUL4-complexWASHTRAF6A20USP14NEDD4USP19USP13USP10RNF216MCL-1USP9XHSP90CUL3-complexHERC5PolyUb (Lys63)USP18
Genes (11): HERC5, NEDD4, RNF216, TNFAIP3, TRAF6, USP10, USP13, USP14, USP18, USP19, USP9X
